Gene lists read by software from the paper's tables and supplementary files (Rummagene). Names were converted to human gene symbols, whatever the organism studied; row order is not kept.

Genes (20): ADAM10 ADAM29 ADAM2 ADAM33 ADAM17 ADAM21 ADAM28 ADAM30 ADAM23 ADAM32 ADAM8 ADAM7 ADAM15 ADAM11 ADAM20 ADAM12 ADAM19 ADAM22 ADAM18 ADAM9
Column: fgene-14-1105900.nxml--ADAM
Caption: structural differences (Saha et al., 2019). The genomic distribution of ADAMs is presented in **Table 1**  Chromosome location of ADAMsADAM2ADAM7ADAM8ADAM9ADAM10ADAM11ADAM12ADAM15ADAM17ADAM18ADAM19ADAM20ADAM21ADAM22ADAM23ADAM28ADAM29ADAM30ADAM32ADAM33

Paper: PMC10110990
